Paper: PMC8478865
Source: Rummagene, which extracts columns of genes from supplementary tables. Genes are given as human symbols even where the study used another organism, and not in the table's order.

Column: nihms-1725171.nxml--Symbol
Caption: TP53, TGFβ1, and estrogen receptor as the top five upstream regulators driving downstream changes (**Table 2**)  Top five upstream regulators and their mechanistic network for differentially expressedHTTAPPTP53TGFB1estrogen receptor
Genes (420): ABCA2, ABCA3, ABCA7, ABCG4, ABHD17A, ABHD8, ACACB, ADAMTSL2, ADAP1, ADCK2, AEBP1, AKNA, ALAD, ALDH2, ALDH4A1, ALOX5, AMBRA1, AMOTL2, AMPD2, AMPD3, ANKRD13B, ANO1, AP5Z1, ARAP3, ARHGEF10L, ARHGEF2, ARID3A, ARMC7, ARMH3, ARRDC1, ASPNAT, ATP1B2, ATP2A3, ATP2B2, ATP6V1G2, BAG3, BCAR1, BCOR, BRD3, BRPF3, C11orf24, C11orf98, C1QC, C3AR1, CACHD1, CACNG5, CAD, CAMK2B, CARMIL2, CASP1, CASR, CBLL1, CCDC88B, CCDC88C, CCDC92B, CCN2, CDC42EP3, CEP250, CHD4, CHD5, CHERP, CHIC2, CHPF, CHST2, CIART, CISD3, CITED2, CLIP2, CLSTN2, CLSTN3, CLUH, CNTN2, CNTROB, COBLL1, COL6A3, COMP, CORO6, CPB1, CPSF1, CRIP1, CRMP1, CRTC2, CSDC2, CSF3R, CSMD2, CSNK1G2, CSRNP1, CTSE, CX3CL1, DAG1, DAP, DDX19A, DENND2B, DGCR2, DGKD, DHX34, DIO2, DISP1, DLC1, DLGAP3, DNAJC15, DNM1, DNMT1, DOCK1, DOCK6, DOCK8, DOK3, DOP1B, DPYSL4, DUS3L, DUSP15, E2F2, EDC4, EFHC1, EGR2, ELANE, ELMO1, EMC1, EMCN, EPHA2, ERBB2, ERBB3, ERMAP, ESS2, EXOSC9, F2RL2, F5, FABP7, FAM20A, FAM222B, FAM234A, FAM43B, FARSB, FAT1, FBLN1, FBLN7, FBXO42, FERMT3, FGGY, FICD, FLOT1, FLT1, FMN2, FMNL3, FRMPD1, FRYL, FSCN1, GAA, GAS2L1, GATB, GBF1, GCN1, GDF11, GDPD5, GLRX, GNG7, GPC1, GPD1, GPR153, GRINA, GTF3A, GUCY1A1, GYPC, HCFC1, HCN2, HCN4, HDDC2, HELZ, HEMGN, HGF, HHATL, HIVEP1, HOXA7, HOXC10, HPS4, HSP90AA1, IFRD2, IGLON5, INCENP, INPP5E, INSRR, INSYN1, IPO4, IRAG1, IRF2BP1, IRF2BPL, ITGA2B, ITPR3, KCNA1, KIAA1549L, KMT2D, KNDC1, LAMA5, LAMC3, LDLR, LGALS1, LIMK1, LITAF, LRP1, LRRC32, LRRK1, LRRN3, LSM7, MADD, MAP3K14, MAP4K2, MAP7D1, MAPK7, MARK4, MAST4, MCC, MDC1, MED15, MEX3D, MFSD2B, MMP15, MMP9, MPO, MRC2, MRGPRX4, MTSS2, MXD1, MYO1D, MYO1F, MYO7A, MYPOP, NAA80, NCSTN, NDUFA3, NDUFAF4, NECTIN1, NFAM1, NFATC1, NFE2, NHSL3, NLGN2, NLGN3, NMD3, NOL6, NOTCH2, NPTXR, NR1D1, NR4A2, NRSN2, NRXN2, NUDCD1, NUMA1, NUP188, OGDH, OGDHL, OLFM2, OPRM1, OSBPL7, P2RY2, PALM, PAPLN, PC, PCIF1, PCNX2, PCSK1N, PDE4A, PDGFRB, PDK2, PGP, PHACTR4, PHLDA1, PHRF1, PHYHIP, PIAS3, PIK3CD, PLA2R1, PLAGL2, PLEKHM1, PLPP3, PLRG1, PLTP, PLXNA2, PLXNB1, PLXNB3, PMEPA1, POLR2A, POR, PPEF1, PPP1R10, PPP1R3E, PPP1R9B, PRELP, PRMT2IP, PRTN3, PSMA5, PSMB10, PSMB3, PSMB7, PTPRU, PXN, RAB4A, RASL10B, RAVER1, RBM38, RCC2, RCSD1, REEP4, REEP6, RELN, RFXANK, RHOT2, RNF123, RNF208, RNF216, RPAP1, RPH3A, RPL26, RPL37A, RPS6KA1, RRM2, RTN4R, RXRG, SAMD14, SAP130, SCG2, SCN5A, SCRT1, SCUBE1, SDC3, SEC24C, SEMA4B, SEMA4G, SEPTIN8, SERPINA3, SERPINB1, SEZ6L, SFRP5, SH2D3C, SHMT2, SIX5, SKIC2, SLC16A10, SLC25A37, SLC40A1, SLC4A11, SLC7A8, SLC9A1, SLIT1, SLX4, SMTN, SNCB, SNPH, SOBP, SOD3, SOX6, SPECC1, SPIRE2, SPSB3, SPTBN5, SRCAP, STK10, STUB1, SUGP1, SYT2, TAFA5, TBC1D17, TCOF1, TECPR2, TENM2, TENM3, TENM4, TGFB1I1, THBS1, THEM6, TIAM1, TINAGL1, TLN1, TMEM151B, TMEM160, TMEM205, TNFAIP2, TNFRSF1A, TNIP1, TNXB, TOM1L2, TONSL, TPRA1, TPRN, TRPA1, TRPC6, TRPM2, TRRAP, TSPAN18, TSPAN33, TTBK1, TTC9B, TTLL3, TTYH3, UBC, UBE3B, UBL7, UFSP2, ULK3, UNC5A, USP10, USP19, VGF, VPS18, VPS9D1, VWA5A, WASF1, WBP2, WDFY3, YLPM1, ZDHHC18, ZFP36L1, ZFYVE26, ZNF142, ZNF219, ZNF423, ZNF442, ZNF592, ZNF646, ZNF703, ZSWIM1
